Paper: PMC10823534
Gene lists read by software from the paper's tables and supplementary files (Rummagene). Names were converted to human gene symbols, whatever the organism studied; row order is not kept.

Column: fbioe-11-1257669.nxml-TABLE_1-Transcription_factor
Genes (22): LEF1 MYBL2 PBX4 LIN54 MYBL1 FOXM1 PRDM5 ETV4 MAZ E2F8 MAFG TERF1 BMAL2 PBX3 DNMT1 E2F7 MXD3 EBF4 E2F3 E2F1 MBD3 TFDP1

Column: Table2.xlsx-A-Gene
Genes (222): TMEM65 TNFAIP8 GATA6 NIPAL2 ACSS3 PDCD4 UAP1 ARL13B MCCC1 COMMD6 ANO4 GABRA4 PGAP1 SESN3 PTGIS SLC12A2 KIRREL1 ZNF521 TRHDE CPED1 ITGB8 VPS13D SMARCA1 REV1 GPCPD1 PDE3A DCLK1 SOX5 ZCCHC24 PRICKLE1 LIMCH1 LMO4 QDPR COL5A1 NPR3 CREB3L2 ANKRD50 ATP10D SNX31 BMPR1A THRB NCKAP5 KLHL13 KDSR CPEB4 EPB41L4A FN1 CEP126 SLC4A7 CABLES1 FAT4 COL1A2 NECTIN3 NOVA1 ANK3 FBN2 DDAH1 PATJ CDH18 NTN4 IGF2BP2 WDR26 ROR2 PPM1K DHRS3 COL14A1 ANKRD46 TNRC6A RIMKLB PLEKHO1 ANTXR1 ARHGAP28 UST PRKG1 NEO1 MICAL2 IVNS1ABP NAB1 MAOA PKP2 ACVR1 WIPF3 USP46 MAOB POSTN SMAD9 MAMDC2 CDCA7L HIF3A UGGT2 CCSER1 PRKCB SULF1 WDR17 RASGEF1B ZEB2 SRPX FLVCR2 KCNMA1 P4HA1 GRID2 SGMS1 TXNDC5 EPB41L3 ARMC9 NAALADL2 CGNL1 PARD3 BICC1 SMAD6 BMP6 KDM5D BNC2 LDAH GMDS ENTPD1 FREM1 NRG1 PLSCR4 MEIS2 PLK2 TNIK PLD1 CELF2 CPNE8 CPQ NOS3 CEP162 SYNPO2 SOX6 DDR2 SNX2 CPD CEMIP2 PTPN13 ST6GAL1 LMNTD1 TTC3 SCMH1 ADGRG6 LRIG1 CDH11 FAM114A1 PLOD2 LTBP1 DENND1B GLI2 KCNQ5 PPFIA2 ATRNL1 GNA14 LRIG3 JPH1 GATA4 MCTP1 FNBP1 FUT8 RALGPS2 CHN1 CDON IL6ST HIVEP1 ROR1 ASAP3 MEIS1 COL4A5 LIN7A HDIP1 VCAN NABP1 NDST3 EPS8 ZBTB7C COL1A1 BMX EXT1 SUGCT NOD1 ZNF462 ZNF704 GASK1B CYBRD1 ZDHHC2 FBLN1 FGF2 SNRPN SMOC1 SOBP SETBP1 CSMD2 P3H2 HMCN1 GOLIM4 WDFY2 AMMECR1 SSPN RIPOR2 PCNX1 ACKR3 INSR COL3A1 SERPINI1 TIAM2 CRACD MRC2 GPM6A SALL3 KANK1 USP53 SCARA3 UBR4 ARHGAP32 RASSF8 CAMK1D HEG1 ST3GAL5 TMEM164 ITPRID2 PLA2G4A CCDC91 ANXA11 PTPRJ

Column: Table1.xlsx-A-Gene
Genes (224): HUNK MKI67 FERRY3 G2E3 ZRANB3 SAE1 WRN H2AZ1 RBBP8 CSPP1 HAUS6 ATAD5 HELLS BRCA2 CEP192 SNTB1 SRSF2 STIL LIN52 MYBL2 CENPE SCML2 E2F3 SLC20A1 SHCBP1 CCDC82 LMNB1 ODF2 STMN1 CIT LIN54 SPIDR MELK HMMR SASS6 TDRD10 KIFC1 NUSAP1 KCNT2 DEK SCARB1 NUP205 TMPO KIF4A WDHD1 TPX2 POLA1 PBX3 CENPI POLD3 CBFB DTL HMGN2 RAD51 FAM151B RRM1 MMS22L PRC1 PRIM2 CDIN1 TRAF3 TRAIP NCAPD3 KPNB1 DHFR CEP128 ST8SIA1 WDR76 CCDC18 SYCP2 TOPBP1 ETFDH DDB2 CEP152 FANCC ECT2 CIART NANS TRIP13 BTG3 NCAPD2 HMGB2 PABIR2 CKAP2 PAQR8 DNMT1 IQGAP3 ECM2 IGFBP2 EZH2 GJC1 RGS17 CDK1 DLGAP5 GSR TMEM144 KIF2C REXO5 CENPF KIF27 PHF19 UCK2 ARHGEF26 NIBAN1 WDPCP DEPDC1 NAV2 RBL1 NUP85 KIF20B LIN9 RBM15 COL15A1 C18orf54 KIF15 TOP2A NEURL1B NCAPG2 SFMBT1 NDC80 CIP2A POLH NSD2 MTBP CEP83 CASP8AP2 DIAPH3 KDSR SMC4 SMC2 CENPH H2AC4 SUN2 RIF1 MIS18BP1 SMC3 RAD54L CLSPN KIF18B CLEC12A TERF1 IGF2BP3 BLM DBF4 MPHOSPH9 KIF11 CD109 NASP TYMS ATF7IP2 FANCD2 USP1 KIAA0586 ZGRF1 RACGAP1 DNA2 BRCA1 TRIM37 ANLN TTK BARD1 POLQ HSPA4L SUZ12 CCDC14 KIF23 POLE NUP160 SMC1A RAD51AP1 PRIM1 ATAD2 SFXN1 PCNA TUBB H2AZ2 NCAPG BUB1B ZWILCH OBI1 UHRF1 RBBP7 CKAP5 MAP1B TBC1D31 ZNF367 PPM1E RAD18 NUF2 VRK1 TICRR FANCI CBX5 RTTN COLEC12 SKA2 NUCKS1 CDK5RAP2 CDR2 CENPK CEP135 NEDD1 KNTC1 PAXIP1 PRR11 ANAPC1 STT3A CCNB2 KIF18A NUP155 BRIP1 NCAPH NUP188 FANCM FANCL ARL6IP1 SKA3 BCAT1 RFWD3 MCM6 RNASEH2B CEP57 B3GLCT WDR62
